Gene lists read by software from the paper's tables and supplementary files (Rummagene). Names were converted to human gene symbols, whatever the organism studied; row order is not kept.

Genes (5): CDC7 MAP2K1 MAPK14 TTBK1 TTBK2
Column: 13024_2025_Article_839.nxml-Table_2-Kinase

Paper: PMC12063406
